Paper: PMC4442140
Source: Rummagene, which extracts columns of genes from supplementary tables. Genes are given as human symbols even where the study used another organism, and not in the table's order.

Column: mbo003152330st2.xlsx-Tabelle1-GeneName
Caption: candidate genes was selected for further validation using siRNAs from different commercial providers (see **Table S2**)  Validation screen Z scores upon gene inactivation by single siRNAs. DP, Dharmacon pooled primary screening results (average from 2 screens); AU SiSel, Ambion unpooled silencer select siRNA; AU sel, Ambion unpooled silencer siRNA; SI esiRNA, Sigma esiRNA pools. Negative infection Z scores are highlighted with green, and positive infection Z scores are highlighted with red. Genes are ranked according to the median infection Z score  Table S2, XLSX file, 0.1 MB
Genes (630): ABCB8, ABCE1, ABI1, ABLIM3, ABR, ACER3, ACO1, ACP2, ACSM5, ACTB, ACTG2, ACTL10, ACTMAP, ACTR3, ADAMTS6, ADD1, ADD3, ADGRG2, ADH1C, ADORA3, AHNAK, ALDOA, ALOX15, AMIGO2, ANAPC7, ANKH, ANLN, ANO1, ANXA2, AP1M1, AP3B2, APOE, APRT, ARHGAP24, ARHGAP26, ARHGAP33, ARHGAP36, ARHGEF15, ARHGEF2, ARHGEF39, ARHGEF9, ARL4D, ARPC1A, ARPC3, ARRB2, ASIC1, ASPHD1, ATG14, ATG16L1, ATG16L2, ATG4A, ATG4D, ATG5, ATL3, ATP1A1, ATP6AP2, ATP6V0E2, ATP6V1A, ATP6V1B2, ATP6V1C1, AVIL, BACE1, BCL2, BCL2L13, BCL7B, BCL9, BCL9L, BECN1, BFAR, BSND, C1QA, C1orf146, C1orf159, C2CD2, C2orf68, C4orf33, C9orf85, CAPG, CAPN5, CAPS, CARD14, CC2D1A, CCDC22, CCDC7, CCDC8, CCDC88A, CCL11, CCL2, CCND1, CCNY, CCT2, CCT5, CCT8, CD19, CD44, CD68, CDC34, CDC42EP3, CDH4, CEP15, CERT1, CES2, CFAP410, CFL1, CHMP1B, CHMP2A, CHRM2, CHST13, CHST5, CLCA1, CLEC17A, CLEC2D, CLIC3, CLINT1, CLN3, CMTM5, COBL, COL10A1, COL11A1, COL12A1, COL13A1, COL16A1, COL18A1, COL20A1, COL21A1, COL3A1, COL4A1, COL4A3, COL4A4, COL4A5, COL4A6, COL5A1, COL5A2, COL6A1, COL9A3, COPB1, COPB2, COPG1, CORO1C, COX15, CP, CSF2RB, CUL3, CXCL9, CXCR6, CYBB, CYFIP1, CYFIP2, CYP21A2, CYP8B1, CYTH3, DCAF1, DDB1, DEFB114, DEFB124, DENND1B, DENND5B, DGAT2, DHRSX, DHX8, DHX9, DIAPH2, DLK1, DNAJC13, DNM1, DNMT3B, DNMT3L, DNTTIP2, DOC2A, DOCK10, DOK4, DOLPP1, DPEP1, DPPA3, DRAM1, DUOX2, DUSP7, DVL3, DYNLT3, EDA, EIF5A2, ELF3, ENC1, ENTPD1, ENTPD8, EPB41L3, ERGIC3, EXT1, F8, FAIM2, FAM167B, FAM194C, FAU, FBXL6, FBXW12, FERMT2, FFAR3, FGD4, FGF10, FGF2, FGF5, FKBP6, FMN2, FMNL1, FMNL3, FMR1, FOLR2, FOLR3, FURIN, FXYD3, GABARAPL2, GAS2, GAS2L2, GDAP1L1, GFUS, GGA1, GGA3, GJA1, GJA5, GJA8, GJB5, GJB6, GJC2, GJD3, GLG1, GLI2, GNB5, GORASP1, GPR149, GPRC5B, GPRIN2, GRB2, GRK1, GTPBP4, HAMP, HINT2, HNRNPDL, HOXA6, HOXC10, HP, HRH2, HSPB1, HSPBP1, ICAM5, IFNAR2, IL10, IL36RN, INPP4B, IPCEF1, IQGAP2, IQGAP3, IRF7, IRF8, IRS2, ITGA5, ITGA9, ITGAL, ITGAM, ITGB1, JMY, JPH2, KANSL3, KAT5, KCNK1, KCNQ2, KDM4A, KIAA2013, KIF11, KIF16B, KIF20A, KIFC1, KLHDC9, KLHL21, KNG1, KRTAP5-4, KRTAP5-5, KRTAP5-6, KRTAP5-9, KSR2, KXD1, LAPTM4B, LARP1, LDLR, LGALS3BP, LIG1, LIMS3, LIN7B, LMOD1, LMOD3, LPXN, LRRC45, LVRN, MACO1, MAN1A1, MAP2K4, MAP3K7, MAP4, MAPK6, MARVELD2, MC4R, MCOLN1, MCRS1, MED20, MET, MGAT2, MGRN1, MGST1, MIB1, MICALL2, MIER3, MMP23B, MOB1A, MOCOS, MOCS2, MPDU1, MPPE1, MPV17L2, MTF2, MTNR1B, MTOR, MTX1, MUCL1, MUTYH, MVB12B, MYBPC3, MYC, MYH10, MYH9, MYL10, MYL2, MYL9, MYO1B, MYOG, NAA50, NAIF1, NAPA, NAT2, NBEAL2, NCK2, NCKAP1, NDN, NEDD4L, NFAM1, NINJ1, NIT1, NLRP12, NLRP2, NLRX1, NMNAT1, NOD1, NOP53, NOS1, NOSIP, NOX1, NOX4, NPAT, NPY, NUB1, NUP214, NUP62, NUP98, OAZ1, OLR1, OPN4, OR6C6, OSBP, OSBPL11, OSBPL6, OTUD5, P2RX6, P2RY2, P2RY4, P4HTM, PCOLCE, PCOLCE2, PDCD1LG2, PDCD6IP, PDLIM7, PEA15, PERP, PEX1, PFN2, PGAP1, PGLYRP1, PHAF1, PHF5A, PHLPP2, PI4K2A, PI4KA, PI4KB, PIGK, PIGL, PIGU, PIK3IP1, PIN1, PLA2G15, PLAUR, PLCB4, PLCD3, PLCD4, PLCL2, PLEKHF1, PLS1, PLXDC2, PM20D1, PNPLA1, PODXL, PPID, PPM1J, PPP1R12A, PPP3R1, PRG3, PROKR1, PRPF19, PSMA1, PSMA3, PSMA7, PSMB3, PSMB4, PSMB6, PSMB7, PSMC3, PSMC5, PSMD14, PSMD2, PSMD7, PTGFRN, PTPN9, PTPRH, PVR, PXN, PYDC2, RAB10, RAB11B, RAB11FIP3, RAB14, RAB18, RAB22A, RAB25, RAB30, RAB35, RAB3B, RAB3C, RAB40C, RAB5C, RAB6A, RAB6B, RAB7A, RABGAP1, RAC1, RACGAP1, RANBP9, RAP2C, RBBP6, RBBP9, RBM14, REL, RELA, RFXAP, RHOA, RIC8A, RNF34, RPL15, RPL35A, RPL8, RSPO4, RTN1, S100A10, S100A16, S100A6, S100A7, S1PR2, SARM1, SCAMP1, SCARA5, SCD, SCOC, SDC3, SDCBP, SEC13, SEC23IP, SEC24D, SEC61A1, SERGEF, SGMS1, SGPL1, SH3GL1, SH3GLB2, SHB, SHISA5, SHROOM3, SHROOM4, SIN3B, SIRT3, SIVA1, SLC22A5, SLC28A2, SLC29A4, SLC2A10, SLC30A7, SLC35H1, SLC39A2, SLC3A2, SLC43A2, SLC4A11, SMAD1, SMAD2, SMAD3, SMAD4, SMARCA2, SMARCA4, SNCG, SNRNP200, SNRNP40, SNX6, SPIRE1, SPIRE2, SPTBN1, SQSTM1, SRA1, SRXN1, ST6GAL2, ST8SIA2, STARD13, STON1, STX17, STXBP5, SULT2A1, SUPT6H, SYN1, SYT17, TANK, TBC1D15, TBC1D22A, TBKBP1, TBPL2, TC2N, TES, TEX9, TGFB1I1, TGFB2, TGFB3, TIFA, TIFAB, TJP1, TLN1, TLR10, TLR3, TLR5, TLR6, TLR9, TLX3, TM9SF2, TMED2, TMEM138, TMEM147, TMEM184B, TMEM205, TMEM39B, TMEM74B, TMOD4, TNFRSF10A, TNFRSF11A, TNFRSF12A, TNFRSF1A, TNIP3, TNNT2, TP53INP2, TP63, TP73, TPGS1, TPM1, TRAF2, TRAF3, TRAF5, TRAF6, TRAF7, TRAIP, TRAPPC9, TRAT1, TRIM23, TRIP10, TRIP6, TROAP, TRPC3, TRPM1, TSR2, TTC19, TTN, TUBB2B, TUBB3, TUT4, UBA52, UBE2D2, UBE2H, UBE2K, UBE4B, UBL3, UBL4B, UHRF1, USE1, USHBP1, USP46, UXS1, VARS1, VIP, VPS18, VPS28, VPS35, VPS54, WAC, WASF3, WDR46, WFDC10A, WIPI1, WNK1, WNT8A, WT1, XPO1, YPEL1, ZC3H13, ZC3H7B, ZC3HAV1L, ZDHHC18, ZDHHC2, ZMIZ2, ZNF134, ZNF518A, ZNF70, ZNF8
